Source: Rummagene, which extracts columns of genes from supplementary tables. Genes are given as human symbols even where the study used another organism, and not in the table's order.

Genes (9): FGL1, FGA, TMPRSS11A, ALDOB, CAT, ADAMTS13, FN1, ACAA1, SLC7A4
Column: fvets-12-1675287.nxml-Table_2-Gene_name; Table_2.XLSX-Table_2-Gene_name

Genes (8): GSN, LMNB1, TNXB, LCP1, LAMP1, APOF, F13B, AHSG
Column: fvets-12-1675287.nxml-Table_3-Gene_name; Table_3.XLSX-Table_3-Gene_name

Genes (200): APOB, FBLN1, VCAN, KNG1, HGFAC, B2M, APOA2, CRISP3, APOA4, IGFBP3, C8B, ITIH3, DAG1, LAMP1, AFM, AZGP1, CP, ANTXR2, FGL2, PAPLN, VCL, SLC14A2, C9, SRGN, PRDX2, PLXNB2, PLG, FCGR3A, COL6A3, RCN1, SERPINB1, MAN2A1, CDH1, CALR, ITIH4, CLSTN1, CPB2, F10, VTN, PLTP, CELA1, GSN, A1BG, HSPG2, PLA2G7, CDH6, C1R, TMPRSS11A, F13B, SERPIND1, TTR, APOE, CILP, C6, C7, PEPD, ALDOB, EFEMP1, THBS4, ALDOA, AHSG, CTSD, HSPA5, ITGB1, KRT5, FGG, LSM4, NDST1, SERPINA7, CLEC3B, MMP11, GOT1, CES2, ADAMTSL2, F2, TREML1, APOM, CD109, TNXB, CHIA, LAMP2, AGT, PCLO, MFAP4, LCAT, HPX, PROCR, CCN2, FTH1, ICOSLG, OGN, CD44, CLEC11A, TGFBI, FGL1, CTSC, RBP4, FCGR1A, F13A1, IVL, NUCB1, FN1, C4BPA, OMD, TF, CST3, DSG1, SERPINF2, SELENOP, LTA4H, C1QA, LCP1, IGFBP4, DPP4, SFTPB, S100A4, ADAMTS13, CD14, MDH1, GPLD1, CDH13, AMBP, SOD1, GNPDA1, GP1BA, KRT18, MYOC, APOH, MRC2, APOF, HSP90B1, F5, LMNB1, MAN2B1, SLC7A4, CD34, SERPINA5, CACNA2D1, CDH5, CFP, PON1, ALB, THBS1, DPEP2, CRTAC1, C2, LBP, NID1, ICAM1, SBSN, HBB, VNN1, CFI, SOD3, FCGBP, KRT10, JCHAIN, FETUB, C1S, APOD, ACAA1, C1QTNF3, C1QC, SERPINC1, MGAM, PGLYRP2, APOC2, C8G, GPI, GC, CNTN1, IGFBP2, ITIH1, SERPING1, PGAM1, LRG1, F9, TTLL12, KLKB1, MBL2, CA2, COL1A1, HABP2, SPP2, COL1A2, CLIC4, PCYOX1, CHL1, LUM, TNC, FGA, PIGR, GLIPR2, B4GAT1, PROC, CAT, FGB, BLMH, ACTB, MMP2
Column: Table_4.XLSX-Table_S1-Gene_Name

Paper: PMC12624267
